Paper: PMC9338544
Source: Rummagene, which extracts columns of genes from supplementary tables. Genes are given as human symbols even where the study used another organism, and not in the table's order.

Column: 40168_2022_1303_MOESM6_ESM.docx-0-Genes
Genes (9): TLR2, TLR7, NOD2, TLR4, NOD1, IL17A, TLR9, TLR8, TLR3
